Paper: PMC9071249
Source: Rummagene, which extracts columns of genes from supplementary tables. Genes are given as human symbols even where the study used another organism, and not in the table's order.

Column: Table_2.xlsx-TCGA_gene_name-Gene_name
Caption: analysis of the 5-fold cross-validation results. The selected gene names can be found in **Supplementary Table S2**  Click here for additional data file
Genes (126): A2ML1, ADAMTS2, ADRA2C, ALKBH2, ALOX12B, AMBP, AMMECR1L, AOC2, APOD, AZGP1, BARX1, BICDL1, C1D, CCDC28B, CD300A, CDK16, CDKN2A, CDX2, CFHR2, CLIC4, CLN8, COXFA4L2, CPA4, CPB2, CPNE4, CR1, CSDC2, DBN1, DDX3Y, DOK4, DVL1, EMCN, EMX2, ENTREP3, ERBB4, F8A3, FAH, FAM177B, FCRL6, FOXE1, FZD2, GATM, GDF3, GDF7, GLP2R, GPR20, GRINA, HEY1, HOXA11, HOXD10, HRG, IFFO2, IHH, INS, IRX5, ITGA1, KLHL17, KLK3, KLKB1, KRT5, L1TD1, LGALS12, LMX1B, LRRCC1, LY6K, MAB21L2, MACF1, MAGEA3, MAP1LC3A, MARCKSL1, MSX1, MXRA8, NCBP2, NKX2-1, NKX3-1, NLRP1, NOX1, NR6A1, NSMCE1, NUDT4, NXPE1, PADI1, PAX1, PAX3, PCBP4, PGAP4, PHC1, PITX3, PKN3, PLIN5, PLPP7, PNLIP, PPY, PSMB11, PSMC3IP, QPCTL, RFC4, RNF8, SALL1, SAP18, SDR16C5, SERPINB4, SERPINH1, SLC11A1, SLCO2A1, SLFN11, SLPI, SMC1B, SNX7, SOX17, SPINK2, SPOCD1, SRSF9, TBATA, TBX5, TFAP2B, TG, TIMM21, TMEM82, TNS4, TRPS1, TSHR, TSPOAP1, YRDC, ZFPM1, ZNF512B

Column: Table_2.xlsx-GEO_gene_name-Gene_name
Caption: analysis of the 5-fold cross-validation results. The selected gene names can be found in **Supplementary Table S2**  Click here for additional data file
Genes (387): AASDHPPT, ABCB8, ABCF1, ABCG1, ADA2, ADAM28, ADORA2B, AGTR1, ALDH1A1, ALDH2, ALDH3B2, ALOX5AP, ALX4, AMH, ANOS1, APOL6, ARHGAP5, ARHGAP6, ARHGEF1, ARHGEF3, ARTN, ASIP, ATP2C1, AVP, AVPR1A, BACH1, BAGE, BATF, BBC3, BBS4, BCAN, BCS1L, BIN2, BNIP1, BNIP2, BRD7, BRF1, BTBD1, BUB1B, C11orf16, C1orf21, C2, C4BPA, CA6, CACNA1E, CACNG5, CAPN6, CAPNS1, CBX4, CCN4, CCNA1, CCND1, CD163, CD164, CD209, CD47, CD58, CDC25C, CDH1, CDK8, CEBPB, CES2, CFLAR, CHST3, CINP, CLDN9, CLN3, CNNM3, CNTFR, COL19A1, COLEC12, CP, CPA3, CPM, CSTF1, CTRC, CYP11B1, CYP4F2, DAZAP2, DDR1, DDX1, DEF6, DFFB, DNTT, DSP, DTYMK, DUSP2, EDNRB, EEF1E1, EHD2, EHF, ELF4, ELL, ELMO3, EMP2, ENTPD2, EPAS1, EPB41, EPHA5, EPHB3, EPHX1, ETFDH, ETS2, ETV3, F2R, F2RL1, FABP7, FASN, FCER1G, FGF9, FH, FKBP1B, FLII, FLT4, FOS, FOXF1, FUT2, FUT8, GAMT, GAP43, GATA3, GDAP2, GFPT2, GJA3, GLRX2, GLYAT, GNA15, GNAS, GNB5, GNG5, GOSR1, GPR15, GPR17, GPR3, GPR85, GRB14, GRIN1, GRM3, GRM4, GSDME, GUCA1A, HADHB, HAL, HAO1, HBD, HIRA, HOXB13, HOXD11, HRH2, HSPA1L, HSPA6, HSPG2, HTR1B, IDH3B, IFNW1, IL3, INHA, INVS, ITGB8, ITPA, ITPK1, KCNA10, KCNH2, KCNJ6, KCNN4, KL, KLF1, KLHL27, KLHL3, KLK10, KMO, KRT1, L1CAM, LAMB2, LCAT, LDHB, LDOC1, LIMS1, LIPA, LIPE, LLGL2, LMO4, LRRC3, LSM5, MAFB, MAGOH, MANBA, MAPK1, MAT2B, MATK, MBD1, MCOLN1, MEP1A, MEPE, MEST, MFAP3, MITF, MRPS16, MS4A4A, MSR1, MTA1, MUC4, MYB, MYBBP1A, NAP1L1, NAPG, NCALD, NEUROG1, NFIX, NFKBIB, NFRKB, NFX1, NIPSNAP2, NLGN1, NPY, NPY5R, NR0B1, NRAS, PABPC4, PABPN1, PALMD, PAPSS2, PARD3, PARG, PARN, PAWR, PAX1, PAX8, PAX9, PCCB, PCSK1, PCYT1A, PDCD4, PDCL, PDE5A, PDGFB, PDXK, PECAM1, PEX13, PGM5, PHEX, PKD2, PKP2, PLA2G1B, PLAGL2, PLAUR, PLCB4, PLCG1, PLCG2, PLN, PMAIP1, PNMA2, POLG2, POLR2H, POU3F4, PPIL2, PPP1R10, PPP1R12B, PPP2R5C, PPP3CB, PRKAA1, PRKAB2, PRKAR1A, PRKAR2A, PRKCA, PRODH, PROP1, PRSS12, PSG4, PSMA3, PSPN, PSTPIP2, PTBP1, PTBP2, PTDSS2, PTN, PTPN2, PTPN21, PTPN7, PTPRD, PTPRR, PVALB, QPCT, RAB26, RAB31, RABAC1, RAD17, RAD51C, RAD52, RAF1, RBBP6, RECK, RELA, RFC2, RGS2, RIN3, RIPK1, RPL13A, RPS3A, RRAS2, S100A6, SART1, SCN1A, SCNN1G, SDS, SENP3, SERPINA1, SERPINA7, SETBP1, SF3B2, SFN, SFTPB, SIGLEC9, SLC12A5, SLC22A7, SLC25A10, SLC25A11, SLC4A7, SLC6A11, SLC6A5, SLC6A6, SLC7A6, SMUG1, SNAP25, SNCA, SNTB2, SNTG2, SNU13, SORL1, SPAG1, SPINK5, SPINT1, SPRR1B, SRP54, SSPN, ST7, STAT4, STMN1, STRN, STX16, SV2B, SYN1, SYN3, SYP, SYT5, TAF12, TAS2R7, TBX1, TBX6, TEAD1, TEX14, TFAP2B, TFDP2, TFE3, TFG, THRA, TKTL1, TLR1, TNFAIP1, TNFRSF11B, TNNI2, TOB1, TRIM10, TRIM33, TRIM37, TRPC3, TUBA8, UBE2E3, UBE2L6, UCHL1, USH2A, USP9X, UST, VAMP1, WFDC2, WIF1, WNT3, WWP2, XBP1, XRCC1, XRCC5, YWHAH, YWHAZ, ZFX, ZNF132, ZNF41, ZW10
